Paper: PMC12495820
Source: Rummagene, which extracts columns of genes from supplementary tables. Genes are given as human symbols even where the study used another organism, and not in the table's order.

Column: 13148_2025_Article_1953.nxml-Table_1-Gene_symbol
Genes (6): CASP8, HABP2, MAPK13, SLAMF6, TNFRSF10A, WFIKKN2
